Gene lists read by software from the paper's tables and supplementary files (Rummagene). Names were converted to human gene symbols, whatever the organism studied; row order is not kept.

Genes (19): ACTA2 ASIC3 ASIC4 ATP6V0C ATP6V1B2 ATP6V1G1 BDNF CA9 CCL5 FAP GPR4 GPR65 HMBS IL1B IL6 NFKB1 NGF SLC2A1 TNF
Column: oncotarget-08-54478.nxml--Gene
Caption: genes were amplified by Real-Time PCR. The primers and probes are listed in Table **1**  Probes and primersHMBSCA9GLUT1MCT4BDNFNGFCCL5IL1BTNFIL6IL8/CXCL8ACCN4ACCN3GPR65GPR4ATP6V1B2ATP6V0CATP6V1G1ACTA2FAPNFKB1RelARelB

Paper: PMC5589596
